Paper: PMC10006430
Gene lists read by software from the paper's tables and supplementary files (Rummagene). Names were converted to human gene symbols, whatever the organism studied; row order is not kept.

Column: 41598_2023_Article_30568.nxml--Gene
Caption: mediated chemokine and cytokines signaling pathways, interleukin signaling pathways and others (Fig. 3, Table **2**)  LPS-induced inflammation associated signaling pathways and genes expressionApoptosis signalingBIRC3TNFNFKB2NFKBIABCL2A1NFKB1RELBMAP2K3CFLARTNFSF10Toll receptor signalingNR4A1SRCBMP6MAP3K8SMAD1PTGIRATF3MAP2L3JUNBPTGER4Gonadotropin-releasing hormoneTNFAIP3PTGS2IFNB1IRF7MYD88CCKR signaling mapCXCL8CXCL1IER3CETPSNAI1Inflammation mediatedby chemikinesCCL3L3CCL8CCL3IL6IL1BBCL3,AC092066CXCL10CCL20GNG4Interleukin signalingIL23ASTAT4ILIAIL15RAIL15IL10RASTAT5ASTAT2Oxidative stress responseDUSP8DUSP2DUSP1DUSP16AC067945,STAT1MYCDUSP4TXNL1JUNJAK STAT signalingSOCS1JAK1STAT3
Genes (55): MAP3K8 DUSP2 IFNB1 IL15RA STAT3 CXCL10 CETP MAP2K3 IL23A CCL8 TNFSF10 STAT5A DUSP4 IRF7 DUSP1 PTGER4 CCL3 TNFAIP3 NFKB2 BMP6 SOCS1 JAK1 IL6 JUNB IER3 PTGIR IL1B DUSP16 TXNL1 BCL2A1 STAT4 GNG4 SNAI1 NFKBIA CFLAR ATF3 IL15 DUSP8 PTGS2 NFKB1 TNF CXCL8 BIRC3 CXCL1 STAT2 CCL3L3 MYC NR4A1 SMAD1 SRC IL10RA MYD88 CCL20 JUN RELB
